Source: Rummagene, which extracts columns of genes from supplementary tables. Genes are given as human symbols even where the study used another organism, and not in the table's order.

Genes (6): GRIK4, GRM7, HLA-DRA, IL2RB, INS-IGF2, SPON2
Column: 823.nxml--Gene
Caption: The remaining eight novel associations (not discovered by the single-SNP analysis) are summarized in **Table 4**  Significant associationsGRIK4SPON2CDKN2A, CDKN2BHLA-DRAGRM7INS-IGF2IL2RB

Paper: PMC4096364
